Paper: PMC11773926
Source: Rummagene, which extracts columns of genes from supplementary tables. Genes are given as human symbols even where the study used another organism, and not in the table's order.

Column: 12864_2024_Article_10994.nxml-Table_3-Group; 12864_2024_Article_10994.nxml-Table_4-Group
Genes (6): CLIC1 PRB3 BAG6 C6orf47 GPANK1 MSH5
